Source: Rummagene, which extracts columns of genes from supplementary tables. Genes are given as human symbols even where the study used another organism, and not in the table's order.

Genes (34): ABHD12, ADA, ARG1, ASNS, C1GALT1, CA3, CTH, CTPS1, DCXR, DGAT2, DHCR7, ENPP4, GGH, GK, GOT2, ISYNA1, LPO, MTHFD2, ODC1, PDXK, PGD, PNP, PPA1, PRDX6, PSAT1, PSPH, PYCR1, SCD, SDS, TALDO1, TARS1, UPP1, WARS1, YARS1
Column: animals-10-00469.nxml--Gene
Caption: down-regulated. The most significant up-regulated and down-regulated enzymes are presented in Table 4 and **Table 5**  The top down-regulated enzyme in the bovine rumen tissue under acidosis conditionASNSCTPS1TARSWARSYARSISYNA1CTHSDSCA3ODC1ENPP4PPA1ADAARG1GGHPSPHPRDX6ABHD12PDXKGKPSAT1GOT2UPP1PNPC1GALT1DGAT2TALDO1PYCR1MTHFD2DHCR7SCDLPOPGDDCXR

Genes (990): AARS1, AASS, ABCA9, ABCC5, ABCC9, ABCE1, ABCG2, ABHD11, ABHD12, ABI2, ABI3BP, ABO, ACP3, ACTG2, ACTN2, ADA, ADAM33, ADAMTS10, ADARB1, ADGRD1, ADGRE5, ADGRG6, ADGRL1, ADIRF, AEN, AFDN, AHSG, AIMP2, AKAP12, AKAP6, AKT3, ALDH1L2, ALDH9A1, ALMS1, ALOX15B, ALPK3, AMIGO2, ANKRD22, ANKRD24, ANKRD37, ANTXR1, ANTXR2, ANXA6, AOC3, APLF, AREG, ARG1, ARHGAP6, ARHGEF17, ARHGEF25, ARHGEF26, ARHGEF40, ARHGEF6, ARMCX3, ARRDC2, ARRDC4, ASNS, ASPG, ATOH8, ATP1A1, ATP1A2, ATP2A3, ATP2B4, ATP2C2, ATP6V1C2, ATP8B1, AXL, B4GALNT3, BAG2, BAMBI, BAZ2B, BCAR3, BCAT2, BCHE, BEST2, BHLHE40, BLNK, BMP2, BMPR1A, BMS1, BNC2, BNIP2, BOP1, BTC, C1GALT1, C1QTNF7, C1RL, C2, CA14, CA3, CACNA1H, CACNB2, CADPS2, CALCOCO1, CALD1, CALHM5, CALML4, CAMK2G, CAND2, CAP2, CARD14, CARS1, CAV1, CAVIN1, CAVIN2, CAVIN3, CBX6, CCDC190, CCDC69, CCDC8, CCDC86, CCDC9B, CCL20, CCNG1, CCNI, CCS, CCSER1, CD14, CD24, CD274, CD300LG, CD3D, CD3G, CD5L, CD93, CDC42BPA, CDCA7, CDH13, CDKL5, CDKN1A, CDKN1C, CDON, CDS2, CECR2, CEMIP, CEP112, CERS3, CFB, CFH, CFL2, CGNL1, CHD1L, CHD3, CHI3L1, CHI3L2, CHP1, CHP2, CHPT1, CHRDL1, CHRM2, CHRM3, CHRNA3, CHRNA9, CHST4, CILP, CLCA1, CLCN2, CLDN1, CLDN4, CLDN5, CLEC14A, CLEC3B, CLIC3, CLMN, CLMP, CLTB, CMYA5, CNKSR2, CNN1, CNRIP1, CNTLN, CNTN1, COL14A1, COQ8A, COX7A1, CPE, CPED1, CPT1A, CPXM2, CREBRF, CRELD2, CROCC, CRPPA, CSF3R, CSRP1, CST6, CSTB, CTH, CTIF, CTNNAL1, CTPS1, CXCL12, CXCL3, CXCL5, CXCL8, CYB561, CYFIP2, CYP20A1, CYP2B6, CYP2U1, CYP2W1, CYP3A4, CYP4F2, CYP4F22, CYP51A1, DAAM2, DACT1, DACT3, DCHS1, DCLK2, DCXR, DDAH1, DDO, DDR2, DDX10, DDX11, DDX21, DEGS2, DENND2B, DENND5A, DES, DGAT2, DGKB, DHCR7, DHRS1, DHX57, DIP2C, DIS3L, DIXDC1, DKK2, DLC1, DMPK, DNAI7, DNAJB11, DNAJB5, DNAJB9, DNAJC18, DNAJC3, DPP3, DPYD, DPYSL2, DPYSL3, DSC1, DSG1, DTNA, DUOX1, DUOX2, DUOXA2, DUSP14, DUSP26, DYNC1I1, DYSF, EAF2, EBF1, EHBP1, EHD2, EHHADH, EID1, EIF2S2, ELF3, EMCN, EMG1, EMILIN1, EML6, ENAH, ENDOD1, ENDOU, ENHO, ENPP4, ENTPD1, ENTPD7, EPHX1, EPHX2, ERGIC1, ERO1A, ERRFI1, ESYT1, ETV5, EVC2, FABP4, FAM117A, FAM13C, FAM171A1, FAM3C, FARP1, FARSA, FAT3, FAT4, FBLN2, FBXL22, FBXO32, FER1L6, FERMT2, FGD6, FGF2, FHL1, FIBIN, FICD, FILIP1, FLNA, FLNC, FLRT3, FLT4, FMO5, FNBP1, FOXF1, FOXP2, FRMPD1, FRZB, FTSJ3, FUT4, FXYD1, FYRD1, FZD4, FZD7, GABRA5, GABRP, GABRR3, GALE, GALNT15, GALNT16, GAS1, GATM, GCLM, GEM, GEMIN4, GGH, GGT1, GHR, GJB3, GK, GMPR, GNA15, GNB4, GNG11, GNL3, GOT2, GPCPD1, GPRC5B, GPX8, GRHL1, GRIA3, GRK4, GRWD1, GSTA3, GSTM3, GUCY1A1, GUCY1B1, GYPC, H1-10, HACD1, HAND2, HBEGF, HDAC11, HDAC9, HDGFL3, HEG1, HERPUD1, HIC1, HID1, HIGD1A, HK3, HOXB4, HPDL, HSD17B11, HSD17B12, HSF4, HSP90B1, HSPA1A, HSPA5, HSPA6, HSPB6, HSPB8, HTR2A, HYOU1, IER3, IFNAR1, IFRD1, IFRD2, IFT57, IGF2, IGFBP2, IGSF10, IL11RA, IL17B, IL17REL, IL1B, IL1RAP, IL22RA1, IL36A, IL36B, IL36G, IL36RN, ILDR1, IMP4, INPPL1, IPO4, IQSEC1, IRAG1, ISCU, ISG15, ISLR2, ISYNA1, ITGA1, ITGA3, ITGA7, ITGA9, ITGB2, ITGB3, ITGB6, JAM2, JAZF1, JPH2, JUNB, KANK2, KANK4, KBTBD12, KCNA2, KCNB1, KCNF1, KCNH1, KCNH2, KCNJ2, KCNJ8, KCNMA1, KCNMB1, KCNN4, KCTD11, KDR, KIAA0408, KIAA1549, KIAA1755, KIDINS220, KIF27, KIF3C, KIT, KLF11, KLF7, KLHDC8B, KLHL23, KLHL24, KLHL29, KLHL40, KLHL41, KNSTRN, KRT15, KRT36, KRT6B, KRT8, LAMA2, LAMA4, LAMB1, LAMB2, LARGE1, LDLRAD4, LETM1, LGALS9, LGI4, LGR4, LIMS2, LIPN, LMBRD1, LMO2, LMO3, LMOD1, LPL, LPO, LPP, LRATD2, LRIG1, LRRC8A, LRRN1, LSM4, LTB4R, LTBP1, LTV1, LY6D, LYAR, LYPD6B, LZTS2, MACC1, MAFF, MAGED2, MAK16, MAL, MAMDC2, MANF, MAOB, MAP1A, MAP2K6, MATK, MATN3, MCAM, MCM2, MCM3, MCM5, MCOLN3, MCU, MDFI, ME3, MEGF8, MEIS2, MET, MFAP4, MFGE8, MICAL3, MICALL1, MISP, MKRN1, MLLT3, MLLT6, MMD, MMP16, MMRN2, MPC1, MPDU1, MPDZ, MPV17L2, MRGPRF, MRM3, MRPL15, MRPL16, MRS2, MSMO1, MSRB3, MTHFD2, MTHFR, MTURN, MTUS2, MUC1, MUSTN1, MX1, MXD1, MXRA8, MYBBP1A, MYH11, MYL9, MYO1B, MYOCD, MYOM1, N4BP2L1, NACC2, NAP1L1, NAPEPLD, NAT10, NBEA, NBL1, NDNF, NDRG4, NDUFAF2, NECTIN3, NETO2, NEXN, NFASC, NFATC4, NFIA, NFKB1, NFKBIA, NFKBIZ, NHSL1, NID1, NIP7, NMD3, NOC2L, NOL6, NOLC1, NOP58, NOS3, NPHP4, NPR1, NQO1, NREP, NRXN1, NTN1, NTNG1, NTRK2, NUCB2, NUP93, NXN, NYNRIN, OBSL1, ODC1, ORC1, OSR1, OTUB2, OVOL1, OXCT1, P4HTM, PALLD, PALM2AKAP2, PARP14, PARP8, PARVA, PCDH18, PCDH9, PCDHGB4, PCK2, PCMTD1, PCOLCE2, PCP4L1, PDE12, PDE2A, PDE5A, PDE9A, PDGFRB, PDIA4, PDK2, PDK4, PDLIM2, PDLIM3, PDLIM7, PDXK, PDZRN3, PDZRN4, PEF1, PELI2, PELI3, PERM1, PFKFB3, PFKM, PFN2, PGAP6, PGD, PGLYRP2, PGM5, PHF1, PHLDA1, PHLDB1, PHLDB2, PI15, PI3, PIEZO2, PIGW, PIGZ, PIK3CB, PIK3IP1, PIWIL2, PKD1, PKD2, PKDCC, PKIB, PLA2G4A, PLA2G4D, PLA2G4E, PLA2G4F, PLAU, PLAUR, PLCB4, PLCD3, PLCE1, PLCL1, PLEKHH2, PLEKHO1, PLIN4, PLN, PLXDC2, PLXNA4, PLXND1, PMP22, PNCK, PNLDC1, PNMA8A, PNP, PNPLA8, POLR3D, POPDC2, POSTN, PPA1, PPAN, PPARGC1A, PPFIA4, PPIF, PPM1K, PPP1R12C, PPP1R14A, PPP1R3C, PPP1R9A, PPRC1, PRDM1, PRDM6, PRDX6, PRELP, PRICKLE1, PRKAR1B, PRKCB, PRKD1, PRKRA, PRMT5, PROB1, PRSS22, PRSS27, PRSS35, PRSS53, PRUNE2, PSAT1, PSD3, PSORS1C2, PSPH, PTCHD1, PTGDS, PTGIS, PTMS, PTPN21, PTPN3, PTX3, PUM3, PUS7, PYCR1, PYGM, RAB11FIP1, RAB19, RAB23, RAB30, RAB31, RABGGTA, RAMP1, RAMP2, RANBP1, RASA3, RASL12, RASSF9, RAVER2, RBM24, RBM28, RBM38, RBMS2, RBPMS, RCAN1, RDH11, RDH13, REEP1, RELB, RENBP, RFTN2, RGS2, RGS3, RHOB, RHOD, RHOU, RILPL2, RIMS1, RNASEL, RNF135, RPS6KA5, RPS6KA6, RRS1, RUNX1T1, RUSC2, RYR2, RYR3, S100A14, S100A7, SACK1A, SACS, SAMD4A, SATB1, SBNO2, SCARA5, SCD, SCG2, SCHIP1, SCN7A, SCUBE2, SDAD1, SDC2, SDC4, SDCBP2, SDS, SEC11C, SELENOS, SEMA3C, SEPTIN1, SERPINB13, SERPINB2, SERPINB7, SERPINE2, SESN3, SETD7, SFN, SGCD, SH3BGR, SH3BP5, SHE, SHROOM1, SLC11A1, SLC12A2, SLC1A1, SLC20A1, SLC22A3, SLC24A3, SLC25A13, SLC25A30, SLC25A5, SLC26A3, SLC27A2, SLC27A4, SLC28A3, SLC2A3, SLC2A4, SLC30A1, SLC33A1, SLC35B1, SLC37A3, SLC3A2, SLC43A3, SLC5A1, SLC5A8, SLC6A14, SLC6A4, SLC7A1, SLC7A11, SLC7A5, SLC8A1, SLC9A3, SLCO4A1, SLIT2, SLITRK6, SMAD9, SMAGP, SMARCA1, SMARCA2, SMARCD3, SMPDL3A, SMPX, SMTN, SMYD1, SNN, SNRNP25, SNTB1, SOAT1, SOCS3, SORBS1, SORL1, SOSTDC1, SOX18, SOX5, SPARCL1, SPEG, SPIDR, SPP1, SPRR3, SQLE, SRGN, SRPRA, SRPRB, SRXN1, SSBP2, SSPN, ST3GAL3, STARD13, STC1, STON1, STXBP6, SUCO, SULF2, SULT2B1, SVEP1, SYBU, SYNCRIP, SYNE1, SYNGR1, SYNM, SYNPO2, TACC1, TACR2, TACSTD2, TAGLN, TALDO1, TARS1, TBC1D1, TC2N, TCAF1, TCAF2, TCAIM, TCN1, TCP11L2, TET1, TFRC, TGFA, TGFB1I1, TGM2, TGM3, TGM5, THSD7A, TIMCC, TIMP1, TIMP3, TLN1, TLN2, TLR2, TLR4, TMEM125, TMEM132A, TMEM145, TMEM171, TMEM38A, TMEM40, TMEM41B, TMEM45B, TMEM47, TMOD1, TMOD2, TMPRSS11D, TMPRSS4, TMTC1, TNFAIP2, TNFAIP3, TNFRSF19, TNFRSF6B, TNNT3, TNS1, TNS2, TNXB, TOP1, TOX, TP53I13, TPM1, TPM2, TRANK1, TRIB2, TRIM35, TRIM47, TRMO, TRMT6, TRPC1, TRPC4, TRPC6, TRPM3, TRPM6, TRPV4, TSPAN12, TSPAN15, TTC28, TTC9, TTLL10, TTLL7, TUBB3, TXN, TXNIP, UACA, UBA7, UBASH3B, UCHL3, UHRF1, UPK1B, UPP1, URB1, URB2, USP13, USP20, UTP20, UTP4, UTRN, VSIG10L, VSIG8, WARS1, WASF3, WDFY4, WDHD1, WDR4, WDR77, WDR97, WFIKKN2, WNT7A, WSCD2, WWTR1, XPO5, YARS1, YPEL3, ZBED2, ZBTB20, ZBTB4, ZBTB47, ZC3H12A, ZDHHC13, ZEB1, ZFHX3, ZFP36L2, ZFPM2, ZMYM4, ZNF19, ZNF227, ZNF277, ZNF358, ZNF395, ZNF516, ZNF521, ZNF532, ZNF599, ZNF879
Column: animals-10-00469-s001.xlsx-Supplementary_file_Table_S5-Unnamed_2
Caption: Click here for additional data file

Paper: PMC7142512
